Source: Rummagene, which extracts columns of genes from supplementary tables. Genes are given as human symbols even where the study used another organism, and not in the table's order.

Genes (11): RFC3, TSC1, ARHGEF1, CDC25B, GINS2, LCK, RRM2, CCNB2, PRC1, CCND2, BUB1
Column: v1.xml-Table_II-Table_II_A_List_of_Genes_Demonstrating_Significant_DE_within_the_Cell_Cycle_Pathway

Genes (317): NUSAP1, POLA1, TAP2, CHAF1A, CFH, ISG20, PKIG, P2RY1, ATF6, LAMC2, ZNF35, PARP11, BHLHE40, OXCT1, GOLM1, IDO1, ESR1, MT1X, MAPK11, CCNB2, CA11, FASLG, SDHB, TLR1, SERPINA6, ACOT7, NEFH, VRK2, GINS2, MAP2, LMNB1, EML4, PHKA1, BUB1, PPEF1, DSE, BATF3, PIK3R3, IL6, HSPH1, IL1R2, PSMA2, PDGFA, CCL20, FSTL3, CD1E, NAPG, CTSC, MSMO1, IDI1, SERPING1, HRH4, SHH, SRI, QPCT, BPGM, INSIG1, GNLY, IFITM2, ALAS1, MT1H, TNF, MKI67, GNB5, AFF4, SUB1, EGF, SLC50A1, TIMM17A, CTAGE1, GAPDH, PSMA5, SERPINE1, WARS1, RUVBL1, APOBEC3G, INHBA, TARS1, CKS2, CYP27B1, RAB17, TXN, IGSF3, PREP, GPR63, MT2A, CD83, MMP12, SLC25A17, ATF5, RGS1, DNAJC7, CACNA1A, DNM1L, MLN, AP1G1, HBEGF, IRF2, SLC39A8, CCL19, GCNT1, TRIP13, IDH3A, ZNF222, STX2, CCL24, BRCA1, CFB, GART, GTPBP4, KMO, ICAM1, IL6ST, HCAR3, DUSP6, MARCHF6, MAD2L1, KCNJ15, PSMD12, PHLDA2, GABPB2, TLR2, CD40, FKBPL, CASP5, CSF2RB, TBX1, PSMB2, CCL7, MICB, DDB2, PLEK, JAG1, CD70, GPD2, MTRR, RFC4, PFKP, PCNA, MYBL2, RIGI, HSD11B1, ALDH1A2, BIRC3, GZMB, SLC1A4, C2, APOBEC3B, PTAFR, CDK7, CCL13, CLIC5, PTGES, SLAMF1, MTHFD2, PLK1, SLC2A6, ACSL1, CDKN3, MAL, ZPR1, RBX1, LIF, COL2A1, CDKN1A, LTA, TYMS, AURKA, LDLR, IFITM1, CDK6, CASP1, IL2, PCK2, HIVEP3, RAPGEF2, DRC8, KIF20A, MYOF, EBI3, CXCL9, TRAIP, TSPAN5, COL1A2, GGT5, C5, APEX2, CCL23, GNL2, CSF2, FPR2, IL17RB, PSMB5, LAD1, LNPEP, GCH1, VDR, KIF11, NTN1, PAICS, KIR2DS5, CH25H, TRIM15, CXCL13, NMT1, EBNA1BP2, GMEB1, ADAM19, PPA1, CD209, AICDA, TNFSF10, RAB13, ZWINT, SLC1A5, ANAPC10, PALM, ENPP2, BAX, CAV3, CKS1B, TOP2A, GMNN, POLR3K, CCL11, CENPA, AIM2, RAD50, CDC6, PIK3C3, RRM2, ADAR, PROM1, BCL7B, PDSS1, VAMP5, ACO2, ETS2, LUZP4, PFDN1, CCL17, MPZ, LGALS2, GZMA, RBMS2, HOXC11, PBK, RAB8B, TSPAN13, IL1RN, CASQ1, RNF24, AKR1B10, UCK2, ST3GAL5, NMD3, CDC45, SOCS1, KCNJ2, IL15, THRAP3, PTGS2, TNPO2, CLEC1A, CCL4, DUSP4, PRC1, IL21R, STAP1, DMD, IL3, CDC40, CLEC10A, SLC2A3, TPI1, CCL18, IL2RA, NDC80, MMP8, LAMP3, IFNG, CCND2, CLIC2, FANCG, LANCL2, SLC22A17, BMAL2, MNDA, PLA2G4C, C1QB, FANCA, OTOR, PSMB9, NDUFV2, ATOX1, NDRG2, IL5, RFC3, HIRIP3, UCHL5, SLC25A40, CTLA4, TEX13B, FEN1, KCNN4, CD1B, PIP4K2A, MPO, IL1B, PLAAT4, LIMA1, HP1BP3, IL12RB2, CD38, ZNF267, CXCL11, APOL1
Column: v1.xml-Table_III-Gene_Symbol

Genes (279): APOE, ID3, EMP3, DGCR2, KIF13A, FARP1, CYP27A1, MMD, HPCAL1, ANOS1, KLK12, ZNF324, NOD2, PRKCZ, PHLDA1, CLDN7, CES1, RXRA, CFAP410, KIFC3, FGF9, F13A1, RAI2, DPP4, FLRT2, SRPX, SPAG8, CXCL2, PTH1R, CLEC3B, IFNA21, DIDO1, CFD, GABBR2, RPGRIP1, DHRS9, PDCL, KCNK10, SP2, CHGA, PIK3R2, HSD17B14, ALDH3A2, GHR, HAMP, ADD3, ICAM3, CD99, SCARB1, AR, BASP1, RABAC1, HOMER3, GADD45B, CUX1, MXD4, ADGRB3, KRT5, CTSD, CHST8, GRN, CPLX2, IRS2, CD2BP2, PLXNC1, NAGPA, IMPA2, SLC11A1, ENTR1, ARHGEF1, IGF1, CER1, BLVRB, HS3ST1, MAD1L1, LGMN, FAIM2, MIF, TESK2, ARHGAP29, TUBGCP2, RNF130, MCOLN1, SELENOP, TSC1, TENM1, SORL1, PECAM1, GRB10, RNASET2, GRPR, APLNR, SCAND1, CACFD1, MYO9B, RNASEL, IRF3, DHRS3, CAMKK2, SPAG1, LRP1, GAK, ERF, LY86, CD9, PLA2G4B, FABP4, SRRM2, RASAL1, GDF11, F11, CD180, TCEAL9, PABPC4, ATP5F1C, TNFRSF1A, ADORA3, CA6, DOC2A, DNAJB2, CDC25B, INTS6, GNB1L, SNCA, PKD2L1, LCK, ZNF395, SLC23A2, GML, CA5A, DXO, PYCARD, RARRES1, VPREB3, GLTP, GSDME, CYTH2, BICRA, DNASE2, PLCB2, NPL, ENDOG, FCMR, SLC75A1, HSF2, ASAH1, CHST3, CYBA, GPRC5C, MZF1, GRID2, GCHFR, CNR1, PPP2R5A, POLD1, SDS, CHPT1, OCA2, ANAPC2, TSPAN4, TBXAS1, MAPK8IP2, EPAS1, CARTPT, KCNJ14, NOP53, LEF1, RBM17, CACNA2D2, HPSE, RUNDC3A, CD14, RASGRP2, FCGRT, ITGA6, FOXO3, ASCL1, NAGLU, HTRA1, EEF1D, CACNA2D3, TAS2R1, ADORA2B, MAPK12, PDE6A, TPRA1, FUCA1, EVX1, TNFRSF14, IKZF4, TPBG, TNS1, VLDLR, SLC7A8, B3GALT4, MAGI2, WASF3, PTDSS2, APOC2, PLD3, ACRV1, RPL13, NAP1L3, GPNMB, RAP2A, NISCH, DBP, FST, LRPAP1, ZBTB18, PLIN2, APOC1, GAS7, BEX3, AGPAT2, RNASE1, CELSR1, KLF2, CTSK, NME3, CADM1, HS3ST2, PCYOX1, ACP5, PPAN, TP53TG5, USF2, SLC43A1, PDE2A, SGSH, DRD2, DPEP2, PEPD, ISYNA1, DAB2, TM6SF1, MS4A4A, SIGIRR, NEB, LTBP3, PDGFC, ACADVL, SPARC, CSF3R, ZNF117, MGAT4B, NR0B1, HMOX1, FXYD1, AVPR1A, EHHADH, ZNF74, TMEM8B, FRAT1, VNN1, MERTK, PLPP3, ALOX5, RPS6KA2, DLG4, TIMP2, HBA2, STC1, HOXC5, CALCB, PON2, NUDT3, CLEC11A, ABLIM1, TPST2, PPP2R3B, TPSAB1, GAA, PMP22, CEBPD, VAT1, RTN3, PDK4, MAEA
Column: v1.xml-Table_III-GeneSymbol

Genes (22): KRT5, HPCAL1, ADGRB3, ADD3, HS3ST2, FANCG, IL1RN, RBMS2, CXCL2, CD1B, LEF1, AURKA, ALAS1, CCND2, RNASEL, SLC43A1, CD180, LGALS2, SLAMF1, IMPA2, HIRIP3, FUCA1
Column: v1.xml-Table_IV-Gene_Symbol

Genes (22): MMP12, KIF20A, CYP27B1, HSD11B1, CCL13, LTA, IL5, CD1B, AICDA, IFNG, LIF, IL2, IL6, GZMB, GGT5, IDO1, GOLM1, CXCL13, INHBA, IL3, CSF2, CCL7
Column: v1.xml-Table_V-Gene

Paper: PMC2701477
